Paper: PMC6592591
Gene lists read by software from the paper's tables and supplementary files (Rummagene). Names were converted to human gene symbols, whatever the organism studied; row order is not kept.

Column: ktib-07-01-1593775-s001.docx-1-Antigen
Caption: Supplemental Material
Genes (6): TJP1 CLIC5 PECAM1 CLIC4 CLIC2 CLIC1
